Paper: PMC3353901
Source: Rummagene, which extracts columns of genes from supplementary tables. Genes are given as human symbols even where the study used another organism, and not in the table's order.

Column: pone.0037162.s004.docx-0-Gene_name_hs
Caption: Primer sequences and PCR conditions. This table enlists the primer sequences and PCR conditions used for gene expression examination by RT-PCR.(DOCX)  Click here for additional data file
Genes (7): ALPL, BIRC5, CDK2, HSP90AB1, SIRT1, SIRT2, XIAP
